Paper: PMC13525871
Gene lists read by software from the paper's tables and supplementary files (Rummagene). Names were converted to human gene symbols, whatever the organism studied; row order is not kept.

Column: JEX2-5-e70182-s002.xlsx-Protein_abundance-Alternate_ID
Genes (159): CDH6, ACTG1, ACTN1, KPNB1, THBS4, HBE1, C4A, RPLP0, SERPINA7, LAMB1, EEF1G, CDH13, VTN, KRT8, HSP90AB1, SPARC, CLTC, CPN1, CCT4, TCP1, KRT5, HSP90B1, TRAP1, APOB, PZP, PGAM1, LRP1, KRT16, UBAC2, ITIH4, KRT2, COL6A3, KRT73, CCT8, TUBA4A, GC, SERPIND1, HSPA6, ITIH1, SERPINF1, RBP4, RPSA, RPL23, HSPG2, CCT7, CCT2, YWHAB, F13A1, CKB, CFH, CD44, TNC, KRT10, KIF20B, HSPA1L, LGALS3BP, F2, ACLY, EFEMP1, MASP1, TUBB4B, APOA1, A2M, KRT1, COL3A1, AHCY, FBLN1, YWHAQ, NUCLEOLIN, KRT28, ACTN4, IGLL5, AOC3, F5, COL2A1, NID1, HSPA4, NUCB1, CLEC3B, PLG, KRT6A, GSN, AFP, FN1, UBA1, APOC3, C9, GAPDH, RPS5, GLA, ALB, YWHAZ, PPP2R1A, CCT6A, GFAP, KRT17, HGFAC, HSPA1B, AHSG, KRT12, SCUBE3, CNTN1, POTEF, FSTL1, SSB, PGK1, FKBP4, CCT5, APOE, CDH2, LTF, YWHAE, KRT14, VNN1, PLTP, TUBA1A, ACTBL2, EEF2, SERPINF2, IL1RAP, COL6A1, ICOSLG, HSP90AA1, NPM1, TUBB1, NME1, LDHA, LDHAL6A, POSTN, F10, ITIH2, TUBB, VCAM1, COMP, CLU, HBA2, CAMKK2, GOLM1, C7, LDHB, C3, ITIH3, TLN1, EEF1A1, HSPH1, HBB, HSPA8, FASN, RPS3, KRT25, CCT3, EEF1A2, IGF2R, KRT77, CACNA2D1, VNN2, SHBG, THBS1, RPLP2
